Gene lists read by software from the paper's tables and supplementary files (Rummagene). Names were converted to human gene symbols, whatever the organism studied; row order is not kept.

Genes (5): HIVEP3, MACF1, ORC1, SLC6A9, ZNF691
Column: jci-134-168783-s189.xlsx-S2-Unnamed_6

Paper: PMC10786698
